Paper: PMC9338297
Gene lists read by software from the paper's tables and supplementary files (Rummagene). Names were converted to human gene symbols, whatever the organism studied; row order is not kept.

Column: 41467_2022_32171_MOESM12_ESM.xlsx-CTR1_significant_means-Unnamed_4
Caption: control and KIR × C*05 FGR groups separately (Fig. 7d, e and Supplementary Data **9**)  Supplementary Dataset 9
Genes (280): DPP4, APLN, CCL25, PDGFC, PDCD1LG2, GPR25, CCL19, CCL24, NPR3, NRG1, RSPO4, WNT7A, CD177, CD74, TNFRSF1A, PROS1, C5, CCR3, GHRH, WNT4, PROK1, CADM1, GDF9, ROR1, SPP1, VCAM1, BMP5, PLXNC1, NPPA, ADM, TNFSF15, DLK1, CXCL13, PDGFB, SELL, NPR2, INSL6, NPPC, CCL5, PDGFD, PECAM1, LGALS9, F11R, IL13, GUCA2A, SELP, DSC2, ICAM1, EPHA7, CD28, FAS, AREG, CD200, ADORA2A, IL15, GRN, RLF, BTC, CXCL16, KDR, WNT7B, ANGPT4, ENTPD1, NTF3, QRFP, FASLG, ANGPT1, CXCR1, RLN3, FLT3LG, JAG1, CCL27, CCL21, FCER2, CXCL9, TTR, TNF, TGFB2, SELPLG, EPHA4, EPGN, GHRL, NGFR, TNFSF4, CD86, CXCL17, NTS, RARRES2, EFNA3, TNFSF18, EPHB2, CD70, SEMA4D, NTRK1, CALCA, AMH, APELA, BMP2, ACKR2, CCL28, CD160, IGF1R, FGF2, BDNF, SEMA3A, RLN1, BMP6, C3, TNFSF11, IFNE, LTBR, ADCYAP1, KLRG1, SAA1, PLAUR, RIPK1, DLL1, PTHLH, CD40LG, NRP1, PSPN, PTPRC, EGF, SCGB3A1, CCL3, CCL11, FGF8, FGFR4, VIP, NRTN, SORT1, BMP8A, SELE, TNFSF14, EDN2, GUCA2B, PROK2, GDF3, CSF3, BMP4, JAM2, WNT1, GAL, IGF2, AVPR1A, NTRK2, ADM2, NTF4, PPOX, HBEGF, SEMA4G, CCL22, FLT1, DLL4, PDGFA, LILRB4, FGFR1, LTA, ACKR1, FGFR3, SCT, TNFSF8, AGRP, CAMP, SEMA4C, ADRB2, PSAP, CXCL12, SEMA7A, EFNB1, ARTN, EFNA4, SPN, IFNK, EFNB2, CXCL6, GDF5, PYY, TGFA, TNFSF13B, WNT2, CXCR3, WNT5A, ICOS, APP, CCL20, SEMA5A, GDNF, EFNB3, BMP3, CSF1, SEMA3E, CCL1, CD44, TGFBR3, RSPO2, FGF5, NRP2, CD24, CCL2, EFNA1, FGFR2, GDF11, CALCB, BMP7, PF4, NGF, THPO, KITLG, LEFTY1, PTPRZ1, SEMA4A, EFNA2, TNFSF10, RYK, NPPB, CDH1, CCL7, HGF, SIRPA, JAG2, CCL17, ENHO, THY1, IL6, LRP1, IFNG, CD274, PPBP, NRG4, CXCL10, SEMA6D, EGFR, IL34, CCR5, BTLA, FGF9, FGF1, TNFSF12, GDF6, EREG, VEGFC, TNFSF13, EFNA5, GAS6, CD80, CD52, CEACAM1, ANXA1, DLL3, RSPO1, POMC, RIF1, IL24, RSPO3, L1CAM, NRG2, TNFSF9, WNT2B, ANGPT2, NOTCH2, CSF2, TFF1, TIGIT, CXCL3, BMP15, NPR1, CD34, ALCAM, XCL1, MST1, FGF7, CX3CL1, CXCL2, PTN, GDF10, JAM3, FZD1, KNG1, EDA

Column: 41467_2022_32171_MOESM12_ESM.xlsx-CTR1_significant_means-Unnamed_5
Caption: control and KIR × C*05 FGR groups separately (Fig. 7d, e and Supplementary Data **9**)  Supplementary Dataset 9
Genes (340): LGR6, IGF1, FLT4, COL20A1, CSF1R, CCR7, EGFR, MC4R, COL13A1, PTGIR, CXCR5, IL17A, GPR75, TNFRSF9, NTF3, COL4A6, DPP4, PTGER3, PF4, IL7, HAVCR2, EPHA2, CXCR4, TGFB3, ERBB3, CD72, COL6A6, SELE, FLT3, COL4A3, NGFR, NOTCH2, TNFRSF12A, CXCR6, LCK, FZD6, ITGAL, FN1, LGR4, NPPA, CCR4, EPHA1, EPHA3, CD34, CRIPTO, COL17A1, FBN1, FZD5, EPHB6, SEMA7A, FZD3, APLNR, GRN, CSPG4, PROKR2, TNFRSF13B, NTRK1, TTR, CRTAM, COL3A1, CMKLR1, TNFRSF11A, CCR9, EPHB4, MST1R, PDGFD, EPHB3, TNFRSF8, IL17F, ADORA1, RXFP1, SPP1, INHBA, COL19A1, IL1A, COL11A1, IL36B, TNFRSF25, MC1R, NOTCH1, CXCR2, FGFR3, NTRK3, CSF2, TNFRSF18, CCR8, CD28, CCR5, COL6A1, LTA, NTF4, COL7A1, VCAM1, COL5A1, COL4A1, IL1B, FGFR2, C5AR2, F10, ULBP1, PLXNB3, COL4A5, CXCR1, DSG2, EPHA5, FAS, IL36G, LIF, CSF3R, CD200R1, SEMA3A, ICAM4, IL13, ICAM1, CCRL2, XCR1, FZD10, PYY, CLCF1, COL26A1, MERTK, MPL, COL4A2, CD47, MS4A4A, CD86, FPR2, IL36A, RETN, EPHB1, LGR5, MMP2, VEGFA, COL6A5, ICAM2, LAMA3, TBXA2R, TNFRSF1B, COL27A1, NPR1, IL13RA2, FZD2, ERBB4, MADCAM1, SIGLEC1, TGFB1, COL15A1, TNFRSF4, PGF, COPA, FZD7, CCL2, PPBP, C3, IL33, FGF3, COL14A1, COL22A1, JAM3, MET, COL8A2, ACKR1, COL16A1, CD36, CCL11, ACKR2, CD6, CD74, HCRTR1, TNF, FPR1, HCRTR2, FZD8, CCL3, NTSR1, ADORA3, VEGFB, COL11A2, COL1A2, F11R, CDH1, NTRK2, TNC, LAMC1, IL2, PTH1R, PROKR1, PDGFB, GPR35, IL24, VIP, PECAM1, CCR2, FGF2, NOTCH3, IL15, TGFBR3, BDKRB1, VWF, TNFRSF17, CD46, TNFRSF1A, IGF2R, COL9A2, ICOSLG, C5AR1, TNFRSF13C, IL10, COL18A1, CD38, IL18, LTBR, PLXNB2, EPHB2, CCR6, FZD1, ADORA2A, CD40, PODXL, COL28A1, COL1A1, WNT1, EFNA5, GUCY2C, NCAM1, TNFRSF11B, NGF, TGFB2, VTN, ALB, CD44, CCL5, NPY1R, GLG1, OMD, COL4A4, OSM, DLL1, COL8A1, IL19, PTN, COL6A2, CCR3, SEMA3F, ACKR3, FGF7, IGF2, CD22, COL2A1, GALR2, EFNA2, MRC1, IL11, THBS1, COL5A2, NPPC, HGF, NPR2, TSLP, PDGFRA, TNFSF10, COL6A3, FGF19, SELP, NPR3, ADORA2B, COL9A3, CCR1, F2, WNT5A, KIT, COL24A1, RIPK1, ADCYAP1R1, TNFSF13, BMPR1A, LAIR1, CRLF2, TNFRSF14, ACKR4, IL6, TNFRSF10A, PLG, QRFPR, VIPR1, FGF10, FASLG, VEGFC, FZD9, CD80, PLXNB1, COL9A1, SELPLG, IDE, CALCR, C3AR1, EDA2R, CTLA4, GPR37, FGFR1, CX3CR1, NRG1, CXCR3, NAMPT, SORT1, MDK, EPHA7, AXL, SEMA3C, STAR, FGF5, FGFR4, IL38, TEK, PTPRS, ROR2, IL1RN, HRH1, TYRO3, SIGLEC10, CCR10, COL12A1, IL15RA, CR2, EPHA4, PDGFRB, GPR19, PTH2R, PLXND1, CD209, FZD4, CD27, INHBB, SCTR, IL4, CMKLR2, COL5A3, RXFP2, EDNRA, BDNF

Column: 41467_2022_32171_MOESM12_ESM.xlsx-FGR_significant_means-Unnamed_4
Caption: control and KIR × C*05 FGR groups separately (Fig. 7d, e and Supplementary Data **9**)  Supplementary Dataset 9
Genes (274): CCL1, PDGFB, EDA, ADORA2A, WNT1, CD274, EGF, PROK1, LTA, CCR3, GDF9, CCR5, NRG4, JAG2, VEGFC, CD74, SPN, GDF10, NGF, CXCL9, PDCD1LG2, NTRK2, EGFR, IFNG, SEMA4D, IL6, TNFSF9, CEACAM1, EFNB2, THY1, TNFSF12, CCL21, PLXNC1, NRP2, ANXA1, PDGFC, TIGIT, SELL, CD200, EPHA4, CSF3, NRG2, TNFSF10, AMH, FGFR1, PROK2, BMP6, CAMP, TNFSF13B, APLN, GAL, APP, SCGB3A1, EFNA4, ADM, EFNA1, TNFRSF1A, VCAM1, FGFR2, CD52, HBEGF, RLN1, EFNA5, C3, NRP1, FZD1, SORT1, FGF2, GDNF, SELE, ICOS, NPR1, SEMA7A, FGF9, TGFB2, TNFSF11, CXCL2, DLK1, TNFSF8, PROS1, PTPRC, NTF3, BMP15, FASLG, EFNB1, LRP1, FGF1, CD80, ICAM1, CCL28, PYY, ADCYAP1, RIF1, PF4, EREG, IFNE, DLL1, JAG1, RLF, CXCR3, GP1BA, RSPO1, CCL17, GAS6, CCL5, CD34, CORT, FCER2, WNT4, PDGFA, EFNA2, ARTN, GRP, TGFA, CCL24, CCL2, WNT5A, SCT, NPPB, IFNK, IGF2, PPBP, BTLA, PTHLH, RSPO3, CD44, DPP4, LILRB4, WNT7B, SAA1, FLT3LG, GDF11, CXCL10, PSPN, NRG1, GDF5, GPR25, PLAUR, RIPK1, AREG, CCL22, CX3CL1, CXCR1, AGRP, TNFSF15, TGFBR3, GHRL, FGFR4, TFF1, WNT2B, APELA, JAM2, CCL27, KLRG1, CXCL16, BMP2, NGFR, TNFSF13, BMP3, CSF1, SPP1, RARRES2, BTC, BMP7, CD24, EPHB2, DLL3, FGF8, LTBR, ANGPT1, BDNF, F11R, CD177, ALCAM, ADRB2, ANGPT2, CXCL3, WNT2, CXCL13, GDF6, FGF5, CXCL17, PDGFD, XCL1, RLN3, RSPO4, CD40LG, DLL4, BMP4, SEMA4G, BMP5, GH1, CCL25, EPGN, PTPRZ1, VIP, SELP, EFNB3, INSL6, CSF2, POMC, IL34, NOTCH2, GHRH, SIRPA, IGF1R, CCL7, TNF, FLT1, IL24, KNG1, ENHO, KITLG, NRTN, TNFSF18, CD28, SEMA6D, CXCL6, GRN, SEMA4A, TTR, EDN2, LGALS9, IL13, GUCA2B, RYK, CD160, ENTPD1, NTF4, AVPR1A, GUCA2A, PECAM1, CCL3, CCL11, TNFSF4, CDH1, GDF3, EFNA3, ACKR1, JAM3, CD86, IL15, SEMA3E, SEMA4C, ACKR2, CCL20, EPHA7, FGFR3, C5, NTRK1, BMP8A, TNFSF14, PTN, SELPLG, SEMA3A, KDR, FAS, HGF, CCL19, IFNB1, CD70, NPPC, MST1, CXCL12, CADM1, SEMA5A, L1CAM, ROR1, QRFP, WNT7A, THPO, ANGPT4, DSC2, FGF7

Column: 41467_2022_32171_MOESM12_ESM.xlsx-FGR_significant_means-Unnamed_5
Caption: control and KIR × C*05 FGR groups separately (Fig. 7d, e and Supplementary Data **9**)  Supplementary Dataset 9
Genes (338): COL6A3, ALB, GPR35, CR2, TNFRSF10A, FZD7, PDGFRA, SELE, CXCR6, PLXNB1, PLXNB2, C3, IGF2, SELPLG, CD209, CCL11, THBS1, PECAM1, PDGFB, F2, MST1R, CCR6, CCL2, SEMA3F, IL2, IL25, ACKR2, PDGFD, C5AR1, EPHA1, EGFR, STAR, GRN, TNFRSF14, IL6, COL6A6, TGFB3, ITGAL, LGR6, CMKLR1, CRLF2, DSG2, PROKR2, COL4A4, CD40, EDA2R, GLG1, NTRK2, TNC, PTGIR, CD6, IL4, SIGLEC10, F10, NTRK3, IL15, COL18A1, CXCR1, CCR9, IL15RA, EPHA2, APLNR, CD28, COL9A1, TSLP, CCR4, DPP4, IL36A, COL24A1, MADCAM1, ADORA3, PRLR, GHR, LTBR, EFNA5, PROKR1, OMD, CLCF1, FGF19, CCR7, ADORA1, EPHB2, CD27, EPHB6, FZD9, QRFPR, PTGER3, TGFB2, IL1RN, NPR1, COL26A1, TNF, GALR2, CRTAM, COL17A1, COL3A1, COL5A2, CCL3, WNT1, CD22, FZD1, COL11A2, TNFSF13, COL27A1, KIT, TYRO3, FAS, AVP, MPL, NGF, TNFRSF25, FGF5, FGFR1, COL4A5, ROR2, TNFRSF11A, SEMA3C, DLL1, IGF2R, CD80, MS4A4A, FASLG, SSTR1, CSF2, NGFR, IL11, MDK, PODXL, IDE, CD36, NTF4, NOTCH2, LAMA3, COL13A1, IL36G, COL22A1, COL28A1, TNFSF10, TNFRSF1A, PLXND1, FLT3, TGFBR3, VWF, SEMA7A, VEGFA, VIP, MRC1, CX3CR1, COL11A1, IL17A, CTLA4, LGR4, SEMA3A, EFNA2, COL20A1, COL9A3, COL1A2, IL36RN, IL19, NRG1, IL10, COL5A1, FLT4, IL7, VTN, TNFRSF18, CMKLR2, FZD4, CSF1R, SPP1, C3AR1, COL4A1, SORT1, NOTCH1, FGFR3, CCR2, LCK, NOTCH3, PTN, PF4, TNFRSF11B, PPBP, INHBA, CD200R1, COL4A2, ADORA2B, PTH1R, GRPR, IL1B, RXFP2, CD34, NPR2, INHBB, WNT5A, IL17F, IL18, CD38, FPR1, VIPR1, MC4R, NAMPT, COL6A1, LGR5, BDKRB1, ICOSLG, EPHA3, COL6A2, COL7A1, PGF, MC1R, FZD2, LIF, ACKR4, TNFRSF9, ULBP1, FGF2, COL12A1, MET, COL8A2, CD46, FZD8, RIPK1, XCR1, CCR5, COPA, ICAM1, EPHA5, NTF3, EPHB4, LTA, ICAM2, PYY, CXCR4, CXCR2, ICAM4, EPHB1, CXCR5, EDNRA, EPHB3, EPHA8, HGF, AXL, CD86, ERBB4, EPHA7, COL1A1, NPY1R, GPR19, IGF1, TNFRSF12A, IL13RA2, EPHA4, NPPC, HAVCR2, MERTK, FGF10, RXFP1, BMPR1A, RETN, PDGFRB, ERBB3, COL5A3, SELP, TBXA2R, CCL5, IL24, CD72, CDH1, COL14A1, FZD6, CCRL2, LAMC1, PLXNB3, TTR, TGFB1, TNFRSF1B, COL16A1, F11R, NTRK1, ACKR1, COL9A2, FZD5, PTPRS, CD47, IL38, TEK, MRGPRX2, VEGFB, FGF7, IL36B, ADORA2A, GUCY2C, CCR10, HRH1, FPR2, CCR3, CSPG4, TNFRSF13B, COL15A1, ACKR3, COL2A1, FBN1, MMP2, COL8A1, TNFRSF8, COL6A5, COL4A3, JAM3, FZD10, ADCYAP1R1, CD44, SCTR, TNFRSF13C, C5AR2, VCAM1, IL33, NPR3, FGFR4, TNFRSF4, OSM, COL4A6, CSF3R, CD74, BDNF, FZD3, CCR1, FN1, VEGFC, IL1A, IL13, NCAM1, CXCR3, SIGLEC1, FGFR2, FGF3, COL19A1, CCR8, LAIR1
